Paper: PMC4980229
Gene lists read by software from the paper's tables and supplementary files (Rummagene). Names were converted to human gene symbols, whatever the organism studied; row order is not kept.

Column: v1.xml-Table_2-F-box
Genes (6): FBXL5, FBXL3, FBXL14, FBXL2, FBXL19, KDM2B

Column: v1.xml-Table_3-Substrates
Genes (7): BIRC2, CCP110, BCL6, NUSAP1, DLGAP5, MAGED1, RRM2
